Gene lists read by software from the paper's tables and supplementary files (Rummagene). Names were converted to human gene symbols, whatever the organism studied; row order is not kept.

Genes (94): ACACB ACSL4 ADGRL3 ALG13 AMMECR1 AMOT ANKS6 ANP32B ARHGAP26 ARHGAP6 ARL13A ARMCX4 ARMCX5-GPRASP2 CENPI CLCN4 COL15A1 COL4A5 CORO2A CYP2U1 DGCR2 DOCK11 DRAM2 DYNC2H1 EPB41L2 FAM199X FANCL FGGY FIP1L1 FRMPD3 GPATCH2L HERC4 HPS3 IL13RA1 IL1RAPL2 INPP4B ITGA7 ITPKC KANK1 KCNC4 KLHL13 KMT2A KMT2C LPP LRCH2 LRCH3 LRIG1 MARK1 MED13 MGA MID1 MID2 MIER1 MORC4 MSL3 NANS NCBP1 NR4A3 NRK NUP62CL OLFML2A OSBPL1A PAK3 PARD3B PCDH19 PHKB PLPP1 PLS3 PPARG PPIL4 RBM41 RBPMS RHOBTB3 RUNX1T1 SMAD5 SRPX2 STX17 TBC1D8B TDRD7 TGFBR1 TLL1 TMEM164 TRIM14 TRMT2B TSHZ2 TSTD2 UNC13C USP47 UTRN VPS13D WDR44 WWC3 ZNF510 ZNF608 ZNF782
Column: aging-12-103539-s001..xlsx-Sheet1-geneName
Caption: 1A and Supplementary Figure 2. All the 229 different expressed circRNAs are presented in **Supplementary Table 1**

Paper: PMC7425499
